Paper: PMC8760697
Source: Rummagene, which extracts columns of genes from supplementary tables. Genes are given as human symbols even where the study used another organism, and not in the table's order.

Column: 13046_2022_2242_MOESM2_ESM.docx-1-Genes
Caption: analysis to determine the knockdown efficiency. The siRNA sequences used are listed in Table S**1**  Additional file 2: Table S1. The siRNAs used for specific genes knockdown. Table S2. Primers used for real-time PCR amplification. Table S3. The sgRNA used for specific genes knockout
Genes (11): ACTR10, GAPDH, ITGB1, RBM8A, KCTD10, FAM32A, PSMD14, ELOC, PCMT1, RIF1, LAMB3
